Paper: PMC9718398 (part 5 of 9)
Gene lists read by software from the paper's tables and supplementary files (Rummagene). Names were converted to human gene symbols, whatever the organism studied; row order is not kept.

Column: pgen.1010495.s014.xlsx-RAD51B_BioID_HU-PreyGene
Caption: RAD51 paralog under normal conditions were also present upon treatment with HU (S4A Fig, **S9 Table**)  BioID of the classical RAD51 paralogs under HU treatment.(XLSX)  Click here for additional data file
Genes (2226): AAAS, AAMP, AAR2, AARS1, AARS2, AASDHPPT, AASS, ABCB10, ABCB7, ABCD3, ABCE1, ABCF1, ABCF2, ABHD11, ACAA2, ACACA, ACACB, ACADM, ACADSB, ACADVL, ACAT1, ACAT2, ACBD3, ACIN1, ACLY, ACO2, ACOT1, ACOT7, ACP1, ACSF2, ACSL3, ACSL4, ACTL6A, ACTN1, ACTN4, ACTR1A, ACTR2, ACTR3, ADAM10, ADAR, ADD1, ADI1, ADNP, ADRM1, ADSL, ADSS2, AFDN, AFF4, AFG3L2, AGFG1, AGK, AGPAT1, AGPS, AGTRAP, AHCTF1, AHCY, AHNAK, AHSA1, AIF1L, AIFM1, AIMP1, AIMP2, AIP, AK2, AK3, AK4, AK6, AKAP1, AKAP12, AKAP8L, AKR1A1, AKR1B1, AKR7A2, AKT1, ALDH18A1, ALDH1A2, ALDH1B1, ALDH2, ALDH5A1, ALDH7A1, ALDH9A1, ALDOA, ALDOC, ALG13, ALG9, ALYREF, AMER1, ANAPC1, ANAPC4, ANAPC7, ANKRD11, ANP32A, ANP32E, ANXA1, ANXA11, ANXA2, ANXA4, ANXA5, ANXA6, ANXA7, AP1B1, AP1M1, AP1S2, AP2A1, AP2M1, AP3B1, AP3D1, AP3M1, AP3S1, APEH, APEX1, API5, APMAP, APRT, ARCN1, ARF1, ARF4, ARF5, ARF6, ARFGAP1, ARG1, ARG2, ARHGDIA, ARHGEF2, ARID1A, ARID1B, ARID2, ARID3A, ARID3B, ARID4B, ARL1, ARL3, ARL6IP4, ARL8A, ARL8B, ARPC2, ARPC4, ASCC3, ASH2L, ASNS, ASPH, ATAD1, ATAD3A, ATAD3B, ATAD3C, ATAD5, ATCAY, ATIC, ATP1A1, ATP1B3, ATP2A2, ATP2B1, ATP5F1C, ATP5F1D, ATP5IF1, ATP5ME, ATP5MF, ATP5MF-PTCD1, ATP5MG, ATP5MK, ATP5PB, ATP5PD, ATP5PF, ATP5PO, ATP6V0A1, ATP6V1A, ATP6V1B2, ATP6V1E1, ATP6V1H, ATRX, ATXN10, ATXN2, ATXN2L, AURKAIP1, AURKB, AZGP1, B3GAT3, BABAM1, BABAM2, BAG2, BAG6, BAK1, BAP1, BASP1, BAX, BAZ1A, BAZ1B, BAZ2A, BBX, BCAP31, BCAS2, BCAT2, BCCIP, BCKDHA, BCL11A, BCL9L, BCLAF1, BCOR, BDH2, BEX3, BICD2, BID, BLM, BLMH, BLOC1S3, BLVRA, BLVRB, BMS1, BOD1L1, BOLA2, BOP1, BORCS6, BPTF, BRCA1, BRCA2, BRD2, BRD4, BRIP1, BRIX1, BRMS1L, BRWD1, BSG, BTAF1, BTF3, BTF3L4, BUB3, BUD31, BYSL, BZW1, BZW2, C11orf58, C12orf43, C1QBP, C1orf122, C1orf35, C1orf52, C6orf120, CA2, CACTIN, CACYBP, CAD, CALD1, CALR, CALU, CAMK2D, CAMK2G, CAND1, CANX, CAP1, CAPNS1, CAPRIN1, CARHSP1, CARM1, CASP14, CASP7, CAT, CBX1, CBX2, CBX3, CBX5, CBX8, CC2D1A, CCAR1, CCAR2, CCDC12, CCDC124, CCDC47, CCDC50, CCDC51, CCDC6, CCDC86, CCDC88A, CCNA2, CCNB1, CCNK, CCNT1, CCNY, CCT2, CCT3, CCT4, CCT5, CCT6A, CCT7, CCT8, CD2AP, CD2BP2, CDC23, CDC27, CDC37, CDC42, CDC45, CDC5L, CDC73, CDCA2, CDCA3, CDK1, CDK11A, CDK11B, CDK12, CDK2, CDK4, CDK5, CDK5RAP3, CDK9, CDKN2A, CDSN, CDV3, CEBPZ, CELF1, CENPC, CENPV, CEP170, CFAP20, CFL2, CHAF1B, CHAMP1, CHCHD1, CHCHD2, CHCHD3, CHD1, CHD3, CHD4, CHD7, CHD8, CHERP, CHID1, CHLSN, CHMP2A, CHMP4A, CHMP4B, CHP1, CHTF18, CHTOP, CHUK, CIAO2B, CIAPIN1, CIC, CIP2A, CIRBP, CKAP2, CKAP4, CKAP5, CKB, CKMT1A, CLCC1, CLIC1, CLIC4, CLINT1, CLN6, CLPP, CLPTM1L, CLPX, CLSPN, CLTA, CLTB, CMAS, CMPK1, CNBP, CNDP2, CNN3, CNOT1, CNP, CNPY2, CNPY3, COIL, COL1A1, COL6A5, COMT, COPA, COPB1, COPB2, COPE, COPG1, COPG2, COPS2, COPS3, COPS4, COPS7A, COPZ1, COQ8A, COQ8B, COQ9, CORO1B, CORO7-PAM16, COTL1, COX17, COX4I1, COX5A, COX5B, COX6C, COXFA4, CPD, CPNE1, CPNE3, CPSF1, CPSF2, CPSF3, CPSF6, CPSF7, CPVL, CREM, CRK, CRKL, CRLF3, CRNKL1, CRYZ, CS, CSDE1, CSE1L, CSK, CSNK1E, CSNK2A1, CSNK2A2, CSNK2A3, CSNK2B, CSRP2, CSTB, CSTF2, CSTF3, CSTPP1, CTBP2, CTNNA1, CTNNB1, CTNNBL1, CTNND1, CTPS1, CTR9, CTSB, CTSC, CTSD, CTTN, CUL2, CUL4A, CUX1, CWC15, CWC22, CWC27, CYB5R1, CYB5R3, CYC1, CYFIP2, CYRIB, CZIB, DAD1, DAP3, DARS2, DAXX, DAZAP1, DBNL, DCAF7, DCLK1, DCP1A, DCTN1, DCTN2, DCTPP1, DCUN1D1, DCXR, DDAH1, DDB1, DDI2, DDOST, DDRGK1, DDX1, DDX10, DDX18, DDX19A, DDX19B, DDX20, DDX21, DDX23, DDX24, DDX27, DDX39A, DDX39B, DDX3X, DDX3Y, DDX4, DDX41, DDX42, DDX46, DDX47, DDX50, DDX52, DDX54, DDX55, DDX56, DDX6, DEK, DERL1, DERL2, DES, DFFA, DGKE, DHCR7, DHFR, DHRS7B, DHX29, DHX30, DHX40, DIABLO, DIAPH1, DIDO1, DIMT1, DIS3, DKC1, DLAT, DLD, DLL4, DLST, DMAP1, DNAH3, DNAJA1, DNAJA3, DNAJB1, DNAJB11, DNAJC10, DNAJC11, DNAJC7, DNAJC8, DNAJC9, DNM1L, DNM2, DNMT1, DNPH1, DNTTIP2, DPF2, DPM1, DPP3, DPY30, DPYSL2, DPYSL3, DPYSL5, DRG1, DRG2, DSC1, DSC3, DSG1, DSG2, DSP, DSTN, DTD1, DUSP3, DUT, DVL2, DVL3, DYNC1H1, DYNC1I2, DYNC1LI1, DYNC1LI2, DYNC2H1, DYNLL1, DYNLRB1, DYNLT1, E2F6, EARS2, EBNA1BP2, ECD, ECH1, ECHS1, ECI2, ECPAS, EDC4, EDF1, EEA1, EEF1A2, EEF1E1, EEF2, EFHD1, EFHD2, EFTUD2, EGLN1, EHD4, EHMT1, EHMT2, EIF1, EIF1AX, EIF2AK2, EIF2B4, EIF2B5, EIF2S2, EIF2S3, EIF3A, EIF3B, EIF3C, EIF3D, EIF3E, EIF3F, EIF3G, EIF3H, EIF3I, EIF3J, EIF3L, EIF3M, EIF4A1, EIF4A2, EIF4A3, EIF4EBP1, EIF4G1, EIF4G2, EIF4H, EIF5, EIF5A, EIF5B, EIF6, ELAC2, ELAVL1, ELOA, ELOC, ELP1, EMC1, EMC2, EMC3, EMC7, EMD, EMG1, EMSY, ENAH, ENO1, ENO3, ENTR1, ENY2, EP400, EPB41, EPB41L2, EPB41L3, EPN1, EPPK1, EPRS1, ERH, ERLIN2, ERO1A, ERP29, ESCO2, ESD, ESF1, ESS2, ESYT1, ESYT2, ETF1, ETFA, ETFB, EWSR1, EXOC4, EXOSC10, EXOSC5, EXOSC6, EXOSC9, EZR, FABP5, FAM120A, FAM135A, FAM50A, FANCI, FAR1, FARSA, FARSB, FASN, FASTKD4, FASTKD5, FAU, FBL, FBRSL1, FDPS, FECH, FEN1, FH, FHL1, FIP1L1, FIS1, FKBP10, FKBP3, FKBP4, FKBP5, FKBP8, FLII, FLNB, FLOT1, FLOT2, FLYWCH2, FMC1-LUC7L2, FOXC1, FOXK2, FSCN1, FTSJ3, FUBP1, FUBP3, FUS, FXR1, FXR2, FYN, G3BP1, G3BP2, G6PD, GAA, GAK, GALNT2, GAMT, GANAB, GAPDH, GAPVD1, GART, GATAD2A, GATAD2B, GATD3, GCAT, GCDH, GCLM, GCN1, GDI1, GDI2, GEMIN4, GEMIN5, GFM1, GFPT1, GIGYF2, GINS1, GINS3, GINS4, GLA, GLO1, GLOD4, GLRX5, GLS, GLUD1, GLYR1, GMPPA, GMPS, GNA13, GNAI3, GNAO1, GNB1, GNG12, GNL2, GNL3, GNS, GOLGA5, GOLIM4, GON7, GORASP2, GPATCH1, GPATCH4, GPD2, GPHN, GPI, GPKOW, GPR180, GPS1, GPT2, GPX1, GRAMD1A, GRHPR, GRPEL1, GRSF1, GRWD1, GSE1, GSK3A, GSK3B, GSN, GSPT1, GSTK1, GSTO1, GTF2A1, GTF2A2, GTF2E2, GTF2F1, GTF2F2, GTF2I, GTF3C1, GTF3C2, GTF3C3, GTF3C4, GTF3C5, GTF3C6, GTPBP1, GTPBP4, GUK1, GYS1, H1-3, H1-6, H2AC1, H2AC19, H2AC21, H2AC4, H2AC8, H2AX, H2AZ1, H2BC13, H2BC17, H2BC26, H2BC3, H2BC5, H3C15, H3C7, H4C11, H4C15, HACD3, HACL2, HADH, HADHA, HADHB, HARS1, HAT1, HAX1, HBG2, HCFC1, HDAC1, HDAC2, HDGF, HDGFL2, HDHD5, HDLBP, HEATR1, HEATR3, HEXB, HEXIM1, HIBADH, HIBCH, HINT1, HINT2, HJURP, HK1, HLA-A, HLA-B, HLA-C, HLCS, HM13, HMGA1, HMGA2, HMGB1, HMGB2, HMGB3, HMGCS1, HMGN1, HMGN2, HMGN4, HMGXB4, HMOX2, HNRNPDL, HNRNPF, HNRNPH3, HNRNPUL1, HNRNPUL2, HOXD13, HP1BP3, HPRT1, HSD17B10, HSD17B12, HSD17B4, HSDL2, HSP90B1, HSPA14, HSPA4, HSPA4L, HSPB1, HSPE1, HSPH1, HTATSF1, HUWE1, HYOU1, HYPK, IARS1, IARS2, IBA57, ICMT, IDH1, IDH2, IDH3A, IDH3B, IDI1, IER3IP1, IGF2BP2, IGF2BP3, IK, IMMT, IMP3, IMPDH2, INA, INF2, INTS3, IPO11, IPO4, IPO5, IPO7, IPO9, IQCB1, IQGAP1, IQGAP2, IRAK1, IRF2BP1, IRF2BP2, IRS4, ISOC2, ISY1, ITGAM, ITGB1, ITPA, ITPR3, JAGN1, JMJD1C, JMJD6, JPT1, JPT2, JUN, JUP, KAT5, KAT7, KCTD12, KDM1A, KDM3B, KGD4, KHDRBS1, KHSRP, KIF1A, KIF20B, KIF22, KIF23, KIF2A, KIF4A, KIF5B, KIFBP, KIFC1, KLC1, KLC2, KLC4, KMT2A, KMT2B, KMT2D, KNL1, KNOP1, KPNA1, KPNA2, KPNA4, KPNA5, KPNA6, KPNB1, KRI1, KRR1, KTN1, LAGE3, LAMA2, LAMC1, LAMP1, LAMTOR1, LAP3, LARP1, LARS1, LAS1L, LBR, LCP1, LDHA, LDHB, LDLR, LEMD3, LENG8, LEO1, LETM1, LGALS3BP, LGALS7B, LIG3, LIMA1, LIMCH1, LIN28B, LIN54, LMAN1, LMAN2, LMNA, LMNB1, LMNB2, LOC102724594, LONP1, LPCAT1, LRPAP1, LRPPRC, LRRC40, LRRC41, LRRC47, LRRC49, LRRC59, LRTM3, LRWD1, LSM1, LSM12, LSM14A, LSM14B, LSM2, LSM3, LSM4, LSM8, LTA4H, LTV1, LUC7L, LUC7L3, LXN, LYAR, LYRM7, LYZ, MACF1, MACROH2A1, MACROH2A2, MAD2L1, MAGED2, MAGOH, MAIP1, MAK16, MANF, MAP1B, MAP2K1, MAP2K2, MAP2K3, MAP4, MAP4K4, MAPK1, MAPRE1, MAPRE2, MARCKS, MARCKSL1, MAT2A, MATR3, MAVS, MAZ, MBD2, MBD3, MBNL1, MCCC1, MCCC2, MCM2, MCM3, MCM4, MCM5, MCM6, MCM7, MCMBP, MCTS1, MCU, MDC1, MDH1, MDH2, MDN1, ME1, MEA1, MECP2, MED1, MED23, MELK, MEN1, MEPCE, MESD, METAP1, METAP2, METTL2B, MFAP1, MFF, MGA, MGST2, MIX23, MKI67, MLF2, MLH1, MMGT1, MMS19, MMUT, MOCS3, MOGS, MPHOSPH10, MPI, MPST, MRE11, MRI1, MRPL11, MRPL12, MRPL14, MRPL15, MRPL16, MRPL2, MRPL37, MRPL39, MRPL4, MRPL44, MRPL48, MRPL49, MRPL50, MRPL52, MRPL55, MRPS14, MRPS18B, MRPS22, MRPS23, MRPS25, MRPS34, MRPS7, MRTFB, MRTO4, MSANTD2, MSH2, MSH3, MSH6, MSI1, MSN, MT-ATP6, MT-CO2, MTA1, MTA2, MTCH1, MTCH2, MTDH, MTHFD1, MTHFD1L, MTHFD2, MTPAP, MTPN, MTREX, MTX2, MUC5AC, MUCL1, MXRA7, MYBBP1A, MYDGF, MYEF2, MYG1, MYL12B, MYO18B, MYO19, MYO1B, MYO1D, MYO5A, MYO6, NAA10, NAA15, NAA16, NAA40, NAA50, NACA, NACC1, NADK2, NAGLU, NAMPT, NANS, NAP1L1, NAP1L4, NAPA, NAPG, NARS1, NASP, NAT10, NBN, NCAPD2, NCAPD3, NCAPG, NCAPG2, NCAPH, NCBP1, NCLN, NCOA5, NCOR1, NDRG1, NDUFA10, NDUFA13, NDUFA2, NDUFA5, NDUFA6, NDUFA7, NDUFA8, NDUFA9, NDUFAF2, NDUFAF3, NDUFB10, NDUFB4, NDUFB5, NDUFC2, NDUFS1, NDUFS2, NDUFS3, NDUFS7, NDUFS8, NDUFV1, NDUFV2, NECAP2, NEDD1, NEDD8, NELFA, NELFE, NFIA, NFS1, NHERF1, NHP2, NIF3L1, NIFK, NIP7, NIPBL, NIPSNAP1, NKRF, NMD3, NME1-NME2, NME2, NME4, NMT1, NNT, NOC2L, NOC3L, NOC4L, NOL10, NOL6, NOL7, NOL8, NOL9, NOLC1, NOM1, NOMO2, NOP14, NOP16, NOP2, NOP56, NOP58, NOPCHAP1, NPC1, NPEPPS, NPM3, NRAP, NSA2, NSD1, NSD2, NSDHL, NSF, NSFL1C, NSUN2, NT5DC1, NT5DC2, NUBP2, NUCKS1, NUDC, NUDCD3, NUDT19, NUDT21, NUFIP2, NUMA1, NUP107, NUP133, NUP153, NUP155, NUP188, NUP205, NUP210, NUP214, NUP35, NUP43, NUP50, NUP54, NUP62, NUP88, NUP93, NUP98, NVL, NXF1, OAT, OBSCN, OGA, OGDH, OGT, OLA1, OPA1, OR4S1, ORC2, OSBPL8, OSBPL9, OSGEP, OSTC, OTUB1, OXCT1, P4HA1, P4HA2, P4HB, PA2G4, PABPN1, PACSIN2, PAF1, PAFAH1B1, PAFAH1B3, PAICS, PAK2, PAK4, PALB2, PAPOLA, PARD3, PARG, PARK7, PARN, PAWR, PAXBP1, PBRM1, PC, PCBP1, PCBP2, PCCA, PCCB, PCGF5, PCID2, PCM1, PCMT1, PCNA, PCNP, PCYT1A, PDAP1, PDCD10, PDCD11, PDCD2L, PDCD5, PDCD6, PDCD6IP, PDE12, PDHA1, PDHX, PDIA3, PDIA4, PDIA6, PDK3, PDLIM1, PDLIM3, PDLIM5, PDS5A, PDS5B, PDXDC1, PDXP, PEA15, PEBP1, PEF1, PEG10, PELO, PELP1, PES1, PEX14, PEX19, PFAS, PFDN1, PFDN2, PFDN4, PFDN6, PFKL, PFKP, PFN1, PFN2, PGAM1, PGAM5, PGD, PGK1, PGLS, PGM1, PGRMC1, PGRMC2, PHACTR2, PHAX, PHB1, PHB2, PHC3, PHF3, PHF6, PHF8, PHGDH, PHIP, PHKG2, PHPT1, PICALM, PIGS, PIH1D1, PIN1, PIN4, PITPNB, PITRM1, PKM, PKN1, PKN2, PKP1, PKP2, PLD3, PLEC, PLIN3, PLK1, PLOD1, PLOD2, PLOD3, PLRG1, PLS3, PMPCA, PMPCB, PMS1, PNISR, PNN, PNO1, PNPT1, POFUT1, POGLUT3, POGZ, POLA1, POLD1, POLD3, POLDIP2, POLDIP3, POLR1A, POLR1G, POLR2A, POLR2B, POLR2C, POP1, POR, PPA1, PPAN-P2RY11, PPAT, PPHLN1, PPIA, PPIB, PPIF, PPIH, PPIL1, PPIL2, PPIL3, PPIL4, PPM1G, PPP1CA, PPP1CC, PPP1R10, PPP1R12A, PPP1R14B, PPP1R14C, PPP1R2, PPP1R7, PPP1R8, PPP2CA, PPP2R1A, PPP2R2A, PPP2R5D, PPP4C, PPP4R3A, PPP5C, PPP6C, PPP6R1, PPT1, PQBP1, PRAF2, PRCC, PRCP, PRDX2, PRDX3, PRDX5, PRDX6, PREB, PREP, PRH1, PRIM1, PRIM2, PRKAG1, PRKAR1A, PRKAR2A, PRKAR2B, PRKCA, PRKCSH, PRKDC, PRMT1, PRP4K, PRPF19, PRPF3, PRPF38A, PRPF4, PRPF40A, PRPF6, PRPS2, PRRC1, PRRC2A, PRRC2B, PRRC2C, PRUNE1, PSAP, PSAT1, PSIP1, PSMA1, PSMA2, PSMA4, PSMA5, PSMA8, PSMC1, PSMC2, PSMC3, PSMC4, PSMC5, PSMC6, PSMD1, PSMD11, PSMD12, PSMD13, PSMD14, PSMD2, PSMD3, PSMD4, PSMD6, PSMD7, PSMD8, PSME3, PSME3IP1, PSMF1, PSMG3, PSPC1, PTBP1, PTBP2, PTCD3, PTDSS1, PTGES2, PTGES3, PTGR3, PTK7, PTMA, PTMS, PTPN1, PTRH2, PUF60, PUM1, PURA, PURB, PUS7, PWP2, PYCR2, PYCR3, PYGB, PYGL, PYM1, QTRT2, RAB10, RAB11A, RAB12, RAB14, RAB18, RAB1A, RAB1B, RAB21, RAB2A, RAB3A, RAB4B, RAB5C, RAB6A, RAB7A, RAB8A, RAB9A, RAC2, RACGAP1, RACK1, RAD21, RAD50, RAD51C, RAD51D, RAE1, RAI1, RALA, RALY, RAN, RANBP1, RANBP2, RANBP3, RANBP6, RANBP9, RANGAP1, RAP1B, RAPGEF4, RARS1, RAVER1, RB1, RBBP4, RBBP6, RBBP7, RBFOX2, RBM11, RBM12, RBM14, RBM14-RBM4, RBM15, RBM17, RBM22, RBM25, RBM26, RBM27, RBM28, RBM3, RBM33, RBM34, RBM39, RBM42, RBM7, RBM8A, RBMX, RCC1, RCC2, RCL1, RCN1, RCOR1, RDH11, RDX, RECQL, REPS1, RFC1, RFC2, RFC3, RFC4, RFX1, RHEB, RHOA, RHOT2, RIF1, RING1, RLF, RMDN3, RNASEH2A, RNASEH2B, RNF138, RNF2, RNF214, RNF40, RNH1, RNMT, RNPEP, RNPS1, RO60, RPA1, RPA2, RPAP3, RPE, RPF2, RPL14, RPL18A, RPL22, RPL24, RPL26, RPL27A, RPL28, RPL29, RPL32, RPL34, RPL35, RPL35A, RPL36AL, RPL37, RPL37A, RPL7L1, RPN1, RPN2, RPP25L, RPP30, RPRD1B, RPRD2, RPS10, RPS10-NUDT3, RPS12, RPS13, RPS15, RPS21, RPS23, RPS24, RPS27, RPS27A, RPS27L, RPS29, RPS5, RPS7, RPSA, RPTOR, RRBP1, RRM1, RRM2, RRP1, RRP12, RRP15, RRP1B, RRP9, RRS1, RSF1, RSL1D1, RSRC1, RSRC2, RTCA, RTCB, RTF1, RTN4, RTRAF, RUVBL1, S100A8, S100A9, SACM1L, SAE1, SAFB, SAFB2, SALL1, SALL2, SAMHD1, SAP18, SAP30BP, SAR1A, SARM1, SARNP, SARS2, SART1, SART3, SBNO1, SBSN, SCAF4, SCAMP1, SCAMP2, SCAMP3, SCARB2, SCFD1, SCML2, SCO1, SCO2, SCP2, SCRN1, SCYL2, SDF2, SDF2L1, SDHA, SDHB, SEC16A, SEC22B, SEC23A, SEC23B, SEC23IP, SEC24A, SEC24C, SEC31A, SEC61A1, SEC61B, SEC63, SEH1L, SEMA3G, SENP3, SENP6, SEPHS1, SEPTIN11, SEPTIN2, SEPTIN7, SEPTIN9, SERBP1, SERPINB12, SERPINH1, SET, SETD1A, SETD2, SF1, SF3A1, SF3A2, SF3A3, SF3B2, SF3B4, SF3B5, SF3B6, SFN, SFSWAP, SFT2D3, SFXN1, SGF29, SGTA, SH3BGRL2, SH3GL1, SHMT2, SHROOM3, SIN3A, SIN3B, SIRT2, SKIC2, SKIC3, SKIC8, SKP1, SLC16A1, SLC1A5, SLC25A1, SLC25A10, SLC25A11, SLC25A12, SLC25A13, SLC25A22, SLC25A3, SLC25A4, SLC33A1, SLC38A2, SLC3A2, SLC4A2, SLC7A5, SLFN11, SLIRP, SLK, SLTM, SLU7, SLX9, SMARCA1, SMARCA4, SMARCA5, SMARCAD1, SMARCB1, SMARCC2, SMARCD1, SMARCD2, SMARCE1, SMC1A, SMC2, SMC3, SMC4, SMCHD1, SMN1, SMNDC1, SMR3B, SMS, SMU1, SNAP23, SNAPIN, SND1, SNRNP200, SNRNP40, SNRPA, SNRPA1, SNRPB2, SNRPC, SNRPD2, SNRPE, SNRPF, SNRPG, SNU13, SNW1, SNX1, SNX2, SNX5, SNX6, SNX9, SOD1, SON, SORD, SP1, SPAG9, SPART, SPCS2, SPDL1, SPEN, SPNS1, SPTBN2, SPTBN5, SPTLC1, SQSTM1, SRCAP, SREK1, SRM, SRP14, SRP19, SRP54, SRP68, SRP72, SRP9, SRPK1, SRPK2, SRPRA, SRPRB, SRRM1, SRRM2, SRRT, SRSF1, SRSF10, SRSF11, SRSF2, SRSF3, SRSF4, SRSF5, SRSF6, SRSF7, SRSF8, SRSF9, SSB, SSR1, SSR3, SSR4, SSRP1, ST13, STAG2, STAT1, STAU1, STEEP1, STIP1, STK11IP, STK24, STMN1, STOML2, STRAP, STT3A, STUB1, STX12, STX4, STX7, SUB1, SUCLA2, SUCLG1, SUCLG2, SUDS3, SUGP1, SUGP2, SUGT1, SULT1A1, SUMF2, SUMO2, SUPT16H, SUPT4H1, SUPT5H, SUPT6H, SUPT7L, SURF4, SURF6, SUZ12, SYAP1, SYMPK, TAB1, TACC3, TACO1, TADA3, TAF1, TAF10, TAF15, TAF4, TAF5L, TAF6, TAF6L, TAF7, TAF9B, TAGLN2, TALDO1, TAP1, TARDBP, TARS1, TASOR, TBC1D15, TBC1D4, TBC1D8, TBCA, TBCB, TBL3, TBPL1, TCEA1, TCERG1, TCF20, TCOF1, TCP1, TECR, TELO2, TERF2, TERF2IP, TES, TEX10, TEX264, TFAM, TFAP2A, TFIP11, TFRC, TGM3, THEM6, THOC1, THOC2, THOC3, THOC6, THOP1, TIGAR, TIMM13, TIMM23B, TIMM44, TIMM50, TIMM8A, TIPRL, TJP2, TK1, TKFC, TKT, TLE3, TLN1, TM9SF2, TM9SF3, TM9SF4, TMA7, TMCO1, TMED10, TMED5, TMED9, TMEM165, TMEM209, TMEM263, TMEM33, TMEM68, TMPO, TMSB10, TMT1A, TMUB1, TMX3, TNIK, TNPO1, TNPO3, TOE1, TOMM22, TOMM34, TOMM40, TOMM5, TOMM70, TOP1, TOP2A, TOP2B, TOR1AIP1, TOR1AIP2, TOX4, TP53, TP53BP1, TP53RK, TPD52, TPD52L2, TPGS1, TPI1, TPM1, TPM3, TPM4, TPP2, TPR, TPT1, TPX2, TRA2A, TRA2B, TRAFD1, TRAP1, TRAPPC3, TRIM25, TRIM33, TRIP12, TRIP13, TRIP6, TRIR, TRMT10C, TRMT112, TRMT1L, TRMT6, TRMT61A, TSFM, TSLIG3A, TSLIG3B, TSR1, TST, TTC27, TTI1, TTLL12, TUBG1, TUBGCP2, TUFM, TWF1, TXLNA, TXLNG, TXNDC12, TXNDC9, TXNL1, TYMS, U2AF1, U2AF2, U2SURP, UAP1, UBA1, UBA2, UBAC2, UBAP2L, UBB, UBE2D2, UBE2H, UBE2I, UBE2L3, UBE2M, UBE2N, UBE2O, UBE2S, UBE2V1, UBE2V2, UBE4A, UBFD1, UBP1, UBQLN1, UBQLN2, UBR4, UBR5, UBTF, UBXN1, UBXN4, UBXN7, UCHL1, UCHL5, UFC1, UFL1, UFM1, UGDH, UGGT1, UGP2, UHRF1, UMPS, UNC45A, UPF1, UPF3B, UQCRC1, UQCRC2, UQCRFS1, URB1, URB2, UROD, USO1, USP10, USP11, USP14, USP36, USP48, USP5, USP7, USP9X, UTP14A, UTP15, UTP18, UTP20, UTP4, VAMP2, VAMP3, VAPA, VAPB, VARS1, VBP1, VCL, VCP, VCPIP1, VDAC1, VDAC2, VDAC3, VIRMA, VMP1, VPS25, VPS29, VPS35, VPS51, VPS52, VRK1, VTA1, WAC, WAPL, WARS1, WASHC2A, WASHC4, WBP11, WDHD1, WDR1, WDR12, WDR18, WDR3, WDR33, WDR36, WDR43, WDR46, WDR5, WDR55, WDR70, WDR82, WIPI2, WIZ, WNK1, WRN, WRNIP1, WTAP, XAB2, XDH, XPNPEP1, XPO1, XPO5, XPOT, XRCC1, XRCC2, XRN2, YARS1, YARS2, YBX1, YBX3, YEATS2, YJU2, YKT6, YLPM1, YME1L1, YTHDF1, YTHDF2, YWHAB, YWHAE, YWHAG, YWHAH, YWHAQ, YWHAZ, ZBTB10, ZBTB21, ZBTB33, ZBTB9, ZC3H11A, ZC3H14, ZC3H15, ZC3H18, ZC3H4, ZC3HAV1, ZC3HC1, ZCCHC8, ZDBF2, ZFP82, ZFP91, ZFR, ZG16B, ZHX3, ZKSCAN4, ZMPSTE24, ZMYM2, ZMYM4, ZMYND8, ZNF207, ZNF24, ZNF280C, ZNF281, ZNF318, ZNF326, ZNF362, ZNF384, ZNF451, ZNF512, ZNF512B, ZNF536, ZNF638, ZNF687, ZNG1E, ZRANB2, ZYX
